Paper: PMC9374625
Source: Rummagene, which extracts columns of genes from supplementary tables. Genes are given as human symbols even where the study used another organism, and not in the table's order.

Column: 13577_2022_Article_744.nxml--Gene
Caption: IGROV-**1**  Affymetrix results IGROV-1 vs. IGROVCDDP—differentially expressed EMT-related genesCDH1CDH2VIMTWIST1ZEB1SIP1 (ZEB2)
Genes (5): TWIST1, CDH1, VIM, CDH2, ZEB1
